Gene lists read by software from the paper's tables and supplementary files (Rummagene). Names were converted to human gene symbols, whatever the organism studied; row order is not kept.

Genes (10): MAP3K7 IKBKB PIK3CA MYC STAT3 SYK CTNNB1 ROCK1 PDPK1 MAPK14
Column: fphys-11-00862.nxml--Node_in_network
Caption: further study. Hence, the testing set included 153 pairwise drug combinations from 18 inhibitors (**Table 1**)  List of inhibitorsMAP3K7AKT_fMAPK14GSK3_fMEK_fPIK3CACTNNB1JNK_fRSK_fIKBKBJAK_fTGFBR1, ACVR1CCK1_f, TGFBR1MYCSTAT3PDPK1ROCK1SYK

Genes (101): LIF LEF1 CDC42 SKI MDM2 CFLAR PIK3CA SMAD2 PAK1 BTRC SMAD5 PDPK1 MAPK8IP3 BAD IRS1 SMAD6 STAT1 FOS SKP2 TGFBR2 KRAS DAAM1 CYCS CASP8 MAP2K3 SMAD7 AXIN1 MYC TRAF6 PRKCA TGFB1 PPM1A CCND1 SYK ATF2 NLK PTEN SMAD1 MAP3K4 MAPK14 CASP3 VAV1 SRC SOS1 TP53 SMURF2 ROCK1 PLK1 MAP3K5 PRKCD BCL2 DUSP1 MAP3K8 MAPKAPK2 JUN BMPR2 ITCH PRKACA RND3 RHOA ARHGAP24 CREBBP SMAD3 STAT3 IRAK1 PLCG1 ILK PARD6A CSK EP300 CHUK CASP9 SRF MAP2K7 LIMK1 DUSP6 MAP2K4 SOCS1 EGR1 GRB2 MAP3K7 PTPN6 BAX GRAP2 PTPN11 MAP3K11 PPP1CA AKT1S1 IKBKB PIAS1 SMURF1 SHC1 SFRP1 SMAD4 ACVR1 TIAM1 RHEB CTNNB1 STAT2 TGFBR1 LIMK2
Column: Data_Sheet_4.XLSX-Sheet1-S4_Data_Numeric_Paradigm-inferred_activity_profile; Data_Sheet_2.XLSX-COLO_205_Summary-S2_Data_-_Literature_review_for_literature-informed_activity_profile_-_COLO_205_-_Summary; Data_Sheet_1.XLSX-Literature-informed-S1_Data_-_Activity_profiles_for_model_calibration_A_literature-derived_profile; Data_Sheet_1.XLSX-PARADIGM-informed-S1_Data_-_Activity_profiles_for_model_calibration_B_omics-derived_profile; Data_Sheet_1.XLSX-Combined-S1_Data_-_Activity_profiles_for_model_calibration_C_combined_activity_profile; and 2 more
Caption: Click here for additional data file

Genes (89): SMAD6 STAT1 SKP2 PRKCD SMAD2 PDK1 CREBBP EP300 PPM1A BMPR2 NLK DUSP6 MAP3K11 SMAD3 PPP1CA SFRP1 SMURF2 PTPN11 SYK ROCK1 CFLAR TRAF6 BAX ILK SMAD7 MAP3K8 GRB2 RELA TP53 DKK1 FOS ARHGAP24 STAT3 MAPK14 ATF2 VAV1 BTRC DAAM1 PTPN6 SHC1 DUSP1 LIMK1 TGFBR1 BCL2 MAP3K4 CREB1 CCND1 SMAD4 GRAP2 MAPK8IP3 MAP2K3 SOCS1 SMAD1 RPS6KB1 MAPK8 BAD LIMK2 SIK1 SRF MAP2K7 PLCG1 ITCH HNF4A IKBKB AKT1 SKI TGFBR2 PLK1 MAP3K5 PARD6A PTEN RND3 IRAK1 SRC STAT2 MAPKAPK2 ACVR1 CFL1 IRS1 SMURF1 SMAD5 XYLT2 DVL1 MDM2 ATM JUN A1BG CHUK MAP2K4
Column: Data_Sheet_2.XLSX-SW-620_Summary-S2_Data_-_Literature_review_for_literature-informed_activity_profile_-_SW-620_-_Summary
Caption: Click here for additional data file

Genes (67): EP300 PTPN11 PAK4 BRCA1 TP53 RELA LIMK1 ATF2 CREBBP JAK3 BCL2 SMAD1 SMAD9 CCND1 MMP9 MAPK9 CREB1 STAT1 MAP3K5 PLK1 SMAD5 MAP2K4 MMP2 SMAD3 LIMK2 JAK1 CHUK SOCS1 SMAD2 FOXO3 PAK1 SKI TGFBR1 MAPK8 CDC42 BAX ROCK1 DUSP6 SHC1 MAP2K3 SMAD7 STAT3 ATM MAP2K7 MDM2 MAPKAPK2 SRC IKBKB RND3 BMPR2 RPS6KB1 SFRP1 SMAD6 PRKCD PAK2 SMAD4 CFLAR MAPK8IP3 PTEN TGFBR2 FOXO1 ILK JUN DUSP1 H2AX CFL1 JAK2
Column: Data_Sheet_2.XLSX-DU-145_Review-S2_Data_-_Literature_review_for_literature-informed_activity_profile_-_DU-145
Caption: Click here for additional data file

Genes (91): ACVR1 SRF CHUK HNF4A VAV1 IKBKB BAD SIK1 STAT2 SMAD6 PTPN11 MDM2 ROCK1 MAPKAPK2 BMPR2 SMURF1 EP300 NLK IRAK1 STAT1 SYK SMURF2 MAP2K3 PLCG1 ITCH TRAF6 PRKCD LIMK2 MAP2K7 SHC1 IRS1 GRB2 FOS SKP2 BCAR1 CFL1 A1BG LIMK1 SRC MAP3K5 ATF2 DKK1 MAPK8 ATM DUSP6 DUSP1 MAP3K8 MAPK8IP3 ILK JUN BAX PARD6A MAP3K11 SMAD4 TGFBR2 PTEN H2AX XYLT2 MAP3K4 SMAD7 SMAD3 PDK1 CCND1 SOCS1 ARHGAP24 AKT1 DVL1 GRAP2 MAPK14 PTPN6 CREB1 SMAD2 BCL2 PPM1A CREBBP DAAM1 BTRC TGFBR1 TP53 RELA SMAD1 PPP1CA STAT3 MAP2K4 CFLAR SFRP1 SMAD5 PLK1 SKI RPS6KB1 RND3
Column: Data_Sheet_2.XLSX-DU-145_Summary-S2_Data_-_Literature_review_for_literature-informed_activity_profile_-_DU-145_-_Summary
Caption: Click here for additional data file

Genes (102): CASP7 BAX CASP9 MAP3K4 SKI LIMK1 STAT3 MAP3K8 SRC CYCS TGFBR1 SRF EGR1 PIK3CA TP53 PRKCD GRB2 PPM1A SMAD2 FOS MAP2K7 LEF1 SHC1 SMAD5 AKT1S1 CCND1 PTPN6 SMAD1 ROCK1 CDC42 SKP2 PAK1 TGFBR2 BCL2 MAPK14 NLK SMURF1 TGFB1 PLK1 SMAD6 SMAD3 SFRP1 LIMK2 MDM2 PLCG1 PTPN11 TIAM1 DUSP1 CTNNB1 ILK CSK SMAD4 MAPK8IP3 PIAS1 EP300 SYK BTRC AXIN1 PRKCA VAV1 SOS1 RHOA PRKACA PTEN ACVR1 MAP3K7 MAP3K5 ITCH MAP2K4 PPP1CA SOCS1 MAP2K3 MAPKAPK2 IRAK1 TRAF6 RHEB IRS1 SMAD7 BMPR2 CREBBP CHUK DUSP6 PDPK1 RND3 BAD KRAS MAP3K11 PARD6A IKBKB DAAM1 ARHGAP24 STAT2 SMURF2 MYC CFLAR ATF2 CASP3 LIF GRAP2 STAT1 JUN CASP8
Column: Data_Sheet_2.XLSX-COLO_205_Review-S2_Data_-_Literature_review_for_literature-informed_activity_profile_-_COLO_205
Caption: Click here for additional data file

Genes (16): KRAS CASP8 CASP3 RHOA SMAD3 SMAD2 SMAD4 BCL2 MDM2 MAP3K7 SOS1 PIK3CA CYCS CASP9 MAPK14 ATF2
Column: Table_1.DOCX-2-Nodes
Caption: were made for complexes or proteins acting in combination to activate a downstream node (**Supplementary Table 2**)  Click here for additional data file

Genes (12): SMAD3 DUSP1 SRC AXIN1 TGFBR1 MAPK14 CDC42 IRAK1 BTRC MDM2 LIMK2 IKBKB
Column: Table_1.DOCX-5-Node
Caption: were made for complexes or proteins acting in combination to activate a downstream node (**Supplementary Table 2**)  Click here for additional data file

Genes (20): PDPK1 TGFBR2 SMAD7 PTEN SRC CYCS SMAD4 DUSP1 IRAK1 CDC42 AXIN1 MDM2 MAPK14 EP300 SMAD1 IKBKB TGFBR1 PPP1CA STAT3 SMAD3
Column: Table_1.DOCX-6-Node
Caption: were made for complexes or proteins acting in combination to activate a downstream node (**Supplementary Table 2**)  Click here for additional data file

Genes (13): MDM2 RHOA AXIN1 CDC42 IKBKB IRAK1 SMAD4 MAPK14 SMAD3 TGFBR1 BTRC SRC SOS1
Column: Table_1.DOCX-7-Node
Caption: were made for complexes or proteins acting in combination to activate a downstream node (**Supplementary Table 2**)  Click here for additional data file

Genes (15): SMAD7 IKBKB MDM2 SRC AXIN1 LIMK2 SMAD3 CFLAR STAT3 EP300 SOS1 TGFBR1 SMAD1 TGFBR2 PTEN
Column: Table_1.DOCX-8-Node
Caption: were made for complexes or proteins acting in combination to activate a downstream node (**Supplementary Table 2**)  Click here for additional data file

Genes (12): TGFBR1 SMAD4 AXIN1 BTRC SRC EP300 IKBKB CDC42 CFLAR MDM2 RHOA CTNNB1
Column: Table_1.DOCX-9-Node
Caption: were made for complexes or proteins acting in combination to activate a downstream node (**Supplementary Table 2**)  Click here for additional data file

Genes (14): EP300 CFLAR IRAK1 AXIN1 SMAD3 SMAD4 LIMK2 SRC CTNNB1 PTEN TGFBR1 DUSP1 BTRC IKBKB
Column: Table_1.DOCX-10-Node
Caption: were made for complexes or proteins acting in combination to activate a downstream node (**Supplementary Table 2**)  Click here for additional data file

Genes (23): ILK TRAF6 PIK3CA KRAS PTEN CTNNB1 BMPR2 PPM1A MAPK14 PDPK1 PAK1 NLK ACVR1 SRC MYC DUSP1 IRAK1 AXIN1 PPP1CA MAP3K7 SMAD7 SMURF2 CHUK
Column: Table_1.DOCX-17-AGS
Caption: were made for complexes or proteins acting in combination to activate a downstream node (**Supplementary Table 2**)  Click here for additional data file

Genes (20): SHC1 NLK RHEB GRB2 TRAF6 KRAS DUSP1 ITCH SMURF2 SMAD7 PTEN PTPN11 AXIN1 STAT3 PPP1CA AKT1S1 MAPK14 PDPK1 IRAK1 SKP2
Column: Table_1.DOCX-17-COLO_205
Caption: were made for complexes or proteins acting in combination to activate a downstream node (**Supplementary Table 2**)  Click here for additional data file

Genes (20): CHUK PIK3CA ILK PPM1A MAP3K7 AKT1S1 GRB2 SHC1 SRC RHEB TRAF6 NLK AXIN1 PTPN11 MAPK14 PTEN KRAS ITCH PAK1 CTNNB1
Column: Table_1.DOCX-17-DU-145
Caption: were made for complexes or proteins acting in combination to activate a downstream node (**Supplementary Table 2**)  Click here for additional data file

Genes (21): CTNNB1 PDPK1 SOS1 SMAD7 LEF1 TRAF6 KRAS MAPKAPK2 SOCS1 PIAS1 IRAK1 MAP3K8 SYK AKT1S1 NLK STAT1 PLCG1 MAP3K7 PIK3CA PPP1CA STAT3
Column: Table_1.DOCX-17-SW-620
Caption: were made for complexes or proteins acting in combination to activate a downstream node (**Supplementary Table 2**)  Click here for additional data file

Paper: PMC7399174
